Source: Rummagene, which extracts columns of genes from supplementary tables. Genes are given as human symbols even where the study used another organism, and not in the table's order.

Genes (12): ADORA3, GPX1, HMOX1, IRF3, NOD2, NQO1, RPIA, SLC11A1, SP110, TKT, TLR1, TLR9
Column: 13620_2025_285_MOESM1_ESM.docx-0-Gene_ID

Genes (11): ADORA3, GPX1, HMOX1, IRF3, NOD2, NQO1, RPIA, SLC11A1, SP110, TKT, TLR9
Column: 13620_2025_285_MOESM1_ESM.docx-1-Gene

Genes (10): ADORA3, GPX1, IRF3, NOD2, NQO1, RPIA, SP110, TKT, TLR1, TLR9
Column: 13620_2025_285_MOESM1_ESM.docx-2-Gene

Paper: PMC11748588
